Paper: PMC12532471 (part 1 of 2)
Gene lists read by software from the paper's tables and supplementary files (Rummagene). Names were converted to human gene symbols, whatever the organism studied; row order is not kept.

Column: 12967_2025_7025_MOESM1_ESM.xlsx-Detailed_information_on_differe-Geneid
Genes (2130): PCSK4, ADAMTS1, FBXL19, EID3, ABI3BP, SLC27A4, MCTP1, TMEM250, CHST3, SACK1A, PTPRR, CD274, SH2D3C, PALM2AKAP2, H2AC18, TNFAIP3, SCAMP4, ZNF865, GAPDHS, PLAC8, DNAJC2, ZNF221, RAB9A, CTC1, CHAC1, L3HYPDH, RFPL4A, SLC67A1, KLHL11, GPRC5D, SLC38A7, SACK1D, INHBA, MBD1, SLC20A1, PIP5KL1, ZNF584, CYREN, EIF4EBP1, GADD45A, INKA1, ZNF554, LCMT2, UCHL3, EVI2B, FAM20C, TUBB3, PPARA, ADORA2B, PRSS27, HMGB3, ST3GAL5, PLAU, RTKN2, MEGF6, GPATCH3, TTLL3, MT-ND4L, ZC3H4, BGLAP, ARL4C, APC, TUBA1C, B3GNT9, PRX, ITGB1BP2, SMCO4, SLC15A2, SLFN5, ZNF132, COPS3, SLC25A37, FGFBP1, ADAM8, MASP2, DUSP7, SLC29A3, NTN5, MSANTD3-TMEFF1, TARBP1, GUCA1B, LYST, KIF13A, TGM1, FANCB, VASH1, ZBED8, DNER, SLC35C1, CDK19, FAM187A, PRPS1, TMEFF1, DIP2C, HMOX1, SLC25A5, ARID3B, COX6B2, LRRC7, NPY4R2, TOMM40, CLIC3, CSNK1E, HELQ, H1-0, APLN, CD276, RBM23, DNAJC16, APOE, CA2, CEMIP, HPS6, DNAJB1, FGD1, IFT70A, ETNK2, IL24, SCNN1D, HSP90AA1, TBC1D28, H2BC11, CAMKK1, ZC3H11B, SEMA4C, ABRAXAS2, CCN5, NRG2, AMIGO2, ZBTB4, COMMD7, KDM3A, MICAL2, ANKZF1, CHRFAM7A, SLX4, CRABP2, POU2F2, TYSND1, IFT27, INPP5D, OSGEPL1, BNC1, CDK2AP1, BMP8B, TMEM242, C6orf120, TUBA1B, MAPK15, SLC35E2B, MRM1, HMGCS1, MFGE8, ADAT3, NSRP1, TPM4, C3orf52, RHBDL1, ENTPD7, ABHD3, SLC66A1, HOXB3, SPRR2D, ZNF862, CTAGE8, FRAT1, TIGD3, LDHD, TMEM59L, AMOTL2, MED1, C10orf105, KLK10, MED26, WDR31, CSKMT, OXCT2, JMJD4, CYCS, CCL20, ELAC1, NRP2, MNS1, PGK1, ZNF581, ARL6IP6, PAQR6, SLC4A3, RGMA, OCLN, SMAD1, TPPP, NECAB3, TMPRSS13, CFAP144, OGFR, ASB9, ABCB6, RNF114, MAL2, ADGRA3, ZNF837, RAB7B, STON1, TNS2, APPBP2, KIAA0040, DHDH, ZFP69, ASNS, RASSF6, MT-CO1, SAMD9L, KIF24, REEP2, MRAS, IGFL1, SLC52A3, ETV5, GOLGA8Q, GNAL, SLC2A14, CDPF1, CYP1A1, RUFY4, DLG1, INKA2, JAG2, TMEM156, DAPP1, SDSL, RSU1, LY6G5B, HUS1, MUCL3, EGR2, TMEM186, C11orf52, PAQR8, NUDT4, HSPB1, CARF, NREP, RND1, TCAP, CCNB1, ATXN10, VWF, IFT140, WNT4, MAGEE1, ASXL2, CCNI2, RIOX1, MST1, FTH1, TMEM102, TMEM158, EYA4, KLLN, AZGP1, RPGRIP1, SDC4, ABHD15, MXRA5, IMPA1, HEATR4, SKOR1, POMP, ORAI2, FRK, RAB22A, UBC, HYLS1, MALL, N4BP2L1, ERN1, KHNYN, IL15, ABT1, THNSL1, C4A, PCED1B, YBX1, INTS5, RALA, GALNT18, ZKSCAN2, APOBR, MUC6, C17orf107, TYMP, GCNA, SERPINB7, NDUFA11, H2AC6, SLC46A1, GOLGA8J, PRR14L, HNRNPA1L3, KLRK1, TRIM56, WDR53, EVA1B, SYNE3, HSPA1A, PSPN, PMM2, KLHL25, CCDC57, PLK1, HS3ST1, GEMIN8, MEN1, RYR1, FILIP1, OVGP1, SIX5, IL31RA, GIPR, EID2, ANKRD16, BBS10, FZD2, AKR1C3, HECTD2, AFG2B, STXBP5, SERPINB2, TNNC1, MTERF2, NDRG1, IL11, COTL1, APOL2, FAM86B1, EPN3, JPT1, DNAJC14, AZIN2, MT-CO3, ISM1, STK17B, TTC32, SLC6A16, MT-ND1, GADD45B, KCNH3, EIF5A, TUSC1, SBSN, ACP3, PGAM2, MAP2K3, IRAK1, DMPK, CDH23, KLHL28, LEMD1, DUSP16, CASP8AP2, GPR55, ILKAP, HASPIN, LRRC27, PITX3, NAA10, ANKRD37, IL23A, AKAP3, EGR1, CLTB, LDHA, H2BC18, FSIP2, UTS2B, GPATCH8, PHLDA2, GTF2B, SPIN4, CD44, IGFBP3, LIPT1, ZBED2, P4HA1, SBDS, SERPINB5, PEX11A, PLXNB3, ABHD17C, TMEM14A, GGT6, TNNT2, RSPO4, SESN3, BBOX1, IER5, JDP2, SPTBN4, C20orf144, SLC22A5, SLC16A1, MCIDAS, KLF5, KMT2D, RIPK2, PLIN4, LRRC46, C2CD2, SLC6A8, ZNF629, PEX11G, MED18, SLC16A5, ID3, KEAP1, JPH2, UBE2S, IL1R2, ZC3H10, PIDD1, NRM, SYCP2L, HAPLN3, RAP2B, CCDC80, LPCAT4, RASGRF1, RNF19B, JAKMIP3, CKS2, ZSCAN12, GOLGA8T, FARP1, AK7, TRIML2, NOSTRIN, ZNF92, TPPP3, GRID2IP, ZNF619, CYP39A1, IGFL4, BRF2, CST6, KRT8, TUG1, C7orf25, CYB561A3, KDM8, ALDOA, RAG1, ZNF383, ZSWIM3, TNNI2, TNFSF9, ACTB, NFIL3, TMEM151B, RNF39, AKAP8, MACC1, LENG9, PCLO, SLC6A7, PDPN, FBF1, SPACA6, GOLGA8O, SLC35E4, SERPINB8, PRDM8, DCAF10, CEP55, TNNI3, MCTS2, WDR73, RBFOX3, VSIR, CHAMP1, MT2A, ENPEP, AKR1C2, UMPS, ZNF197, PPP4R4, PTMA, TUBD1, ANXA5, CREB1, GEMIN4, CDCA8, TMEM150C, AREG, ZSCAN25, MIMS1, BZW1, TMPRSS6, GRIP1, PKD2, KCTD18, H3C15, MMAA, ADAMTS13, TRMT10B, RASSF5, RABGGTB, FAM25A, DNAJC28, STARD9, JRKL, H2AC8, HMGXB4, H1-10, P2RX6, ZNF699, RAB26, SAYSD1, HNRNPLL, OSBPL6, JAK3, HES2, MYO15A, TGFB3, BICRAL, C17orf100, TMEM187, NATD1, HOXA7, RARA, SLIRP, H3C6, GRIN2C, SH3BP5L, MAFK, TP53BP2, ARHGAP30, H2BC9, ZNF485, ZNF30, NHLRC3, MRPL1, CDK15, RGS6, KRT13, CLK3, AGO2, KAT14, IFITM10, SMARCAD1, ZNF827, NPAS1, ODF2L, DISP1, SHBG, NME1, CCNG2, PEMT, GP1BA, MATN1, SMCR8, SELENOW, ZNF234, CLDN15, E2F8, FOSL1, CCDC146, RUFY1, CFAP263, IQCC, SAP30, TM7SF2, TWIST1, MMP10, PHF23, ASPDH, TNFRSF12A, LCN2, TRIM39, ZNF264, MAST3, CDKN1A, ALDH1L1, SLC2A4, TNC, KLHDC7A, MLH3, PAQR5, HSPE1-MOB4, RBP5, CYTH4, PMS2, LMNA, NLGN2, CLDN9, KRABD2, C1QTNF6, ZNF490, DORIP1, BEST1, FANCF, MIS12, MYH16, FIZ1, CFI, KCNJ5, FBXW8, APOBEC3A, ATAD3B, ZSWIM9, NOXA1, ZNF497, PARD6G, C1R, MYO15B, BRD2, INPP5E, KLHL31, JUP, BCL2, VSIG10L, HMSD, SORBS2, KANSL1L, PRDM15, AJUBA, HSPA2, TMOD3, OPA3, H4C16, APC2, SFXN2, DKK1, PML, MAML2, FOSB, PGF, ZNF780A, ALDH3B2, CLIC4, RGL4, ZSCAN21, GRAMD1C, SPMIP4, MBOAT1, ANKAR, TMPRSS11E, ZFAND2A, DNAH1, NANOS1, C1QL4, APOBEC3B, APOL3, NKG7, POU2F3, SWSAP1, SH3TC1, NUDT16, LMTK3, TM2D1, TMEM86B, TRIM66, ZBTB1, ZNF691, MXD1, RBM15B, ZNF200, ZBTB6, MAP3K8, RIN2, ZNF20, NRBP1, SLCO4A1, OCEL1, C19orf12, GLYCTK, NR4A3, ZNF845, CNGB1, TUBA8, TAOK2, SPSB1, SULT1A2, HNRNPA2B1, BUD23, FBN1, RAB36, TLR5, ZFP90, DUOX1, MT1X, PSORS1C2, SLC43A2, NME3, ZCCHC14, H2BC21, PLXDC2, CFAP96, KBTBD4, GAS2, CPA4, BTBD8, CORO7, MAP2K1, KHDRBS3, ASB13, RRP9, MROH7, APOL6, ZFHX2, SMG8, EMP2, SYT12, PYGO2, B4GALNT1, SEC11C, PPFIA3, LOXL4, MSANTD3, TMEM253, C6orf47, CCDC87, THBS3, DNAAF9, GARIN5A, GPRC5A, ID2, CALB2, SRC, DNAAF2, ZNF563, POLM, WDR6, CCDC71L, ENO2, GOLGA6B, CDRT4, CFAP69, ALKBH4, BCL2L1, H3C14, ETFBKMT, NEU1, SLC28A3, H3C10, TASOR, ZNF138, ERO1A, NOTCH3, LRRC45, HS6ST1, KCTD20, IFITM1, EXO5, FBXW12, RASA4B, LOXL3, TUBA4B, ZKSCAN4, CEP192, RDH16, ACSM3, RAB6B, ZFAT, RPA4, USP12, CCDC71, TMEM115, CHPT1, TMEM91, RTL6, HSCB, TMC4, LTBP3, THAP11, ITPRIPL2, CDKN2D, VWA5B2, SYCE3, BCL11B, F2R, PRRT2, SLC25A28, CHRNB1, ZNF70, COPRS, ALPK3, SNRPF, PEX12, ZNF256, GLI1, KIAA1755, ID1, BTG1, CABLES1, STX19, ADAM11, POLI, C22orf23, CSTB, RUNDC1, KCTD13, TTLL1, EVPLL, FAT4, ZNF223, ANKRA2, GPT2, BANK1, ATP6V1B2, DGKG, DCDC2B, HSPA12B, MICB, PLEKHG2, BLOC1S4, ELOVL1, FOXD1, RBBP8NL, ZNF487, TRAM1, CCDC121, GDF15, DENND2A, NCOA5, FAM169A, LST1, SERPINF1, PLAUR, IL3RA, NET1, H2BC15, MIIP, DENND6B, CASP6, RAB39A, TNFSF10, STARD7, SYT15, PDK1, PLEKHF1, ZNF362, LRRC8A, FAM107B, CALHM2, ZBED3, PAGE2B, INTS13, LURAP1L, CIMAP1B, WDR24, CRIP1, KRT14, ENDOV, PDF, NEK2, GOPC, ODAD4, LYRM9, HIVEP1, LTC4S, NEURL3, BEAN1, PIGY, ANKRD1, RYBP, AP5S1, CCDC183, PTGES3L, ZNF764, MUC20, PDLIM2, MAOA, KDM4D, ZNF79, SETMAR, MEGF8, ZNF628, WNT9A, FHDC1, NFATC4, ZNF546, ANKRD22, PGM2L1, GAREM1, ZNF425, TPI1, CTNS, CCDC102A, RPP25L, PROSER3, WNT10A, OASL, FLRT2, APOC1, SLC2A3, TBC1D3L, METRNL, LRFN3, ZNF324B, BST2, DHRS12, RNASE7, ENTPD8, BHLHE41, KLRC4-KLRK1, HSPD1, SLC26A6, IL6, TGIF1, ZNF697, IRF2BP1, NR4A1, PEA15, CLDN4, CARNS1, SHROOM2, ASIC4, FSCN1, HNRNPA1, CFAP157, GRHL2, SLC25A42, CDCA3, ZNF254, PARP9, ZNF365, SOWAHD, TP53TG5, HEXD, RIPK1, SMOX, AANAT, AGFG2, CCNJL, CHPF2, TUBB2A, MTHFD2, ZNF226, UPP1, MSRA, CSRP1, VPS9D1, ZSCAN32, FAM120B, MAP1A, HESX1, GABRE, GSTA4, PSD, UBE2C, TBCC, WSB1, WBP1L, SAMD10, ZNF175, TMEM255B, C2, MT-ATP6, CCDC28B, CTSC, THAP7, SACK1E, FNDC5, SPHK1, ENO4, HDHD3, NRBP2, TYW2, DUOXA1, SYDE1, DRAP1, SAA2-SAA4, KAT6B, MAGIX, ISG15, HYAL1, TRAM2, ZNF561, EDARADD, FUT1, ZNF506, CACNA2D2, C6orf132, TP73, AGMAT, AMPD3, EPPK1, CATSPER1, HOXB4, CDK3, UCP3, JSRP1, CLK1, TNFRSF10B, S100A2, EBNA1BP2, UBA7, AEN, TBC1D10C, SURF6, DZIP3, ZNF846, MYBL2, UNC50, SPOCK1, ALG12, MREG, PPTC7, PCDH1, ATP7B, METAP1D, GOLGA3, TSKU, MGAT5B, TPGS1, LAT2, EMC8, MFSD2A, RECQL5, RAB38, CRYGS, TNS4, KIF20A, PYM1, FGD2, METTL23, RAET1E, TGFBR1, TMEM209, NAIF1, ACRBP, ZNF658, C21orf91, ANKLE1, CCDC136, RRAGC, ZNF761, MGAT2, LMBRD2, YY2, ABCD1, ZNF577, MYH15, LIPE, NAMPT, SH3BGRL3, ITGBL1, ZBTB14, TCP11L1, DUSP10, PAFAH2, ZNF182, TMSB10, ZBTB3, METTL18, AK1, NOXO1, ZNF839, ZNF784, C1QL1, BIK, DHX9, SNX32, STAG3, SLC35B3, JAGN1, ARHGAP39, GPR161, RAPGEFL1, SLC7A5, HOXA9, N4BP3, WNK4, OVOL1, CXCL8, SLC23A3, AQP1, TRIP10, COA7, SECTM1, TGFA, ALAS2, GDPD5, S1PR5, RPH3AL, DET1, SYCE2, SFT2D3, ZNG1E, GPM6B, SCARF2, NOCT, SERPINA1, AGBL2, CPLX3, IL33R, EPS8L2, HOXC4, ASPM, C20orf203, EMD, CDC20, SKP1, TMEM154, SCART1, CCDC92, TCEA2, ZNF621, DDX28, CDC42EP1, HOXA4, HLA-DOB, PKN3, ZACN, OGFOD2, SMIM1, SPARCL1, SCN9A, ADGRA2, NECTIN4, MMP24OS, WDR88, MMP1, POGLUT1, GTF2IRD2B, XRCC2, TRIP11, ZFTA, DYNLT2, ACTA2, CBLN3, TNS3, SPRY4, SRM, KRT7, PBX1, NUDT6, HBEGF, NME9, ALG13, TSC22D3, TNNT3, S100A10, PRR12, ZNF791, IFIT3, ZNF655, TOMM40L, TIGD5, ZNF599, SPIRE2, MOB3A, ERICH6B, KRTAP2-3, SEMA3E, SMTN, SYNM, DOLK, KLF15, ZNF514, NUPR1, BBOF1, TMEM203, TNS1, VAV3, DDX51, CREB3L4, STAC3, ARRB1, HEXIM2, KCNC4, DRC10, IGF2BP3, TLE1, C2orf68, PPARD, BCAM, SOX2, RND3, LZTS2, CSF1R, HSPA6, CIP2A, MECOM, ASPNAT, HOGA1, IL33, FAN1, NUGGC, AFAP1L1, RPRD2, MX1, RNF223, AMT, PLXDC1, CYP2S1, EFNA1, FBXO10, ZSCAN22, RELT, TSPAN33, MRM2, KYNU, PPP2R2D, EFEMP2, HSPA8, ZNF594, ZNF326, LRP12, CDH8, NR1H3, H3C8, TGFB2, NAGS, CORO1A, PLIN5, PHYHIP, C14orf93, NEK8, CCDC78, PANK1, TSC1, TUBA4A, FSD1L, ATP2A1, CCER2, MT-CYB, BCDIN3D, SYNPO, TFAP2E, TPRA1, TRPV3, SLC16A3, ANXA8L1, DUSP5, ETAA1, IGIP, ZSCAN20, TRIM65, ZDHHC11B, TRAF1, DAGLA, SNED1, SLC13A4, SOWAHB, BIRC3, SSH3, ETV7, RALB, SPOCD1, NME7, MSS51, TTC28, SLC24A1, NFATC2, SLC26A1, C10orf88, GPAT3, NRSN2, SOX15, CACYBP, PRMT1, HOMEZ, CDHR2, PLK3, MIB2, PHB1, TNFSF15, TTC39A, DNAJC25, ZNF17, GPSM1, SOX9, STK31, CHORDC1, UNC119, ZFP37, CTAGE4, RASL10B, MT-ND6, ANKRD24, MUC4, AVPI1, ZNF441, CHCHD3, CCNB2, KCNB2, C11orf71, SNX10, BCL2A1, RASA3, ZNF19, MAGEF1, RUFY2, PSCA, PIM1, CHST14, NPM1, ZIC5, AGAP4, SDR39U1, KRT16, REC8, METTL9, COL27A1, CLN6, FAXC, LYPD5, WARS1, FRS2, BKGD, TLX2, TSPAN1, UFD1, MAD2L2, PDPR, KCNIP3, TNNC2, KRT81, CHMP6, TICAM2, ODAD1, RPP40, HOXA6, SYNGR1, BTN3A3, LIG4, CACNG4, SERPINE1, SERPINE2, TRPV1, EID2B, SULT2B1, CCNA2, PER1, PPP1R14C, DRC12, TRMT10C, SLPI, DLX4, ABCC2, MTHFSD, LASP1NB, UBE3B, OBSL1, C4B, CDC34, RBM14, BOLA3, CALCOCO1, ZNF48, FABP5, HOXA2, EML6, STOML1, ZBTB22, PRKAG3, CDKL3, ERCC6L2, B3GNT2, ZNF623, MEIS2, ZNF613, INTS6L, ZNF653, HMBS, B3GALT4, HNRNPH3, IL11RA, IZUMO4, LETMD1, SPRR2A, TNPO1, AKR1C1, PPP1R3D, SLC25A39, ZNF273, GJD3, TCEANC, CARD8, CENPU, AQP3, CEL, COL5A3, CXCL3, CSF2, VAMP1, HOXA3, LMF1, ERP27, TIGD2, ZNF585B, TBC1D2, ZNF181, AGAP5, POMT1, ACTL10, HNRNPK, TMIE, RPS21, CELSR3, TUBB, ARHGEF25, CIC, EIF3CL, DHRS2, TAS2R4, ZNF233, CRYAB, ERRFI1, STKLD1, PIF1, ORAI3, BOLA1, TNFRSF10C, TMEM178B, NTN4, NMRK1, ZKSCAN5, PLAG1, TMEM80, PDPK1, TMEM138, THAP5, ZNF444, BNIPL, ZKSCAN8, PER3, MT-ND5, TLDC2, C2CD4C, RFXAP, UBAP1L, RBM24, BATF3, TAGLN, FRS3, OTUB2, ZNF773, TGIF2, ABLIM2, KCNB1, RBAK, RP1L1, ZBTB42, P2RY6, PRMT6, PLEKHA4, ZCCHC3, LAMA3, TSPAN10, C2orf81, KICS2, MMP13, GID4, MED20, VIL1, DOK1, ARPIN, GEN1, MXRA8, HAPLN2, PAN2, KLHDC8B, PUS10, SOWAHC, SH3GL1, IGSF6, NABP1, ST6GALNAC2, EFNB2, TMEM255A, RARG, EIF4EBP2, ZNF605, FEM1A, SBK3, ZNHIT2, VIPR1, PSKH1, GDAP1, KRCC1, ANK3, MT-CO2, ZNF225, SERPINB13, NMU, GPR132, B3GALT6, PRODH, GPI, TBC1D10A, HTR7, SERTAD1, USP40, EMP1, RHEBL1, ZNF385C, FOXO3, BBS12, SORCS2, ARMC5, TEC, GTPBP1, ZBTB2, MT-ND2, TSEN15, ZNF517, EMP3, INHA, IRF3, FUBP1, SLC16A13, ZNF398, FOXE1, ZNG1F, NUTM2D, GEM, AZU1, SPDYE16, TLCD2, DHFR2, ZNF624, GTF2IRD2, USP27X, FANK1, SERPINH1, PPP1R15A, MANF, FST, SLC35A4, COL11A2, DHRS13, KCNA7, C1orf116, H1-2, KPNA2, RPP14, ZXDA, POU5F1, TIRAP, ZNF772, APOL1, FLNA, ABTB2, GPR135, CTAGE15, PARP14, HSPE1, MYOM1, IFITM2, SLC22A23, MT-ATP8, FXYD1, PGBD4, CCNE1, PIPOX, BCAP31, PNPLA7, ETV4, USE1, RWDD2A, PCYOX1L, MYRF, HES7, CHIC2, MTHFR, VN1R1, PRSS8, CYB5D2, PRKCG, IDS, MED9, ZNF408, BMF, MMP3, ARL4D, SLC16A2, NRG4, ZNF416, TMEM177, C1orf167, EMX1, TBC1D3G, CYP2D7, GOLGA6A, VAMP2, C1GALT1, IQANK1, ZNF16, GLTPD2, ABCA1, FAM193A, CCDC191, HOOK2, CGB7, ADAMTS20, PALMD, NR1I3, PRKN, AGGF1, DYDC2, TREH, ZNF384, MYEOV, ABCA3, RASSF9, FBXO4, SEMA4G, TLR3, CPLANE2, OAZ1, SNCAIP, TBL2, FAM111B, LIAT1, CPSF6, HOXA11, ZBTB12, FUT3, DNAAF10, TRPV6, MED11, RNF207, MACIR, PIGM, NKD1, SCG2, COL16A1, DUSP6, IL17D, PCOLCE, TBC1D3H, H2AC19, CSPG4, NINL, PRR3, C21orf58, YAF2, TOMM34, ENG, AMER1, DYNC1LI1, MSTO1, ZNF107, PSMD2, RAET1L, SIRT4, ZBED5, EIF3C, ANKRD10, TUBB2B, ZNF493, ZNF557, WNT5B, HDIP1, KIF17, ZBTB9, RTL10, APOBEC3G, PHF1, ZNF765, PSAT1, ZNF592, ZBTB32, WNT2B, TBKBP1, PAQR7, EPB41L1, TRIM22, CYP2F1, LNP1, C11orf68, PXDC1, STEAP1, WDR5B, STRC, ANKEF1, LCP1, HAGHL, SF3A1, GADD45G, STX1B, CACNA1A, HK2, PRCD, OSBP2, SMUG1, ZKSCAN3, KBTBD7, ARHGEF9, HPCAL1, FBXO36, NTF4, TENT5B, ZNF180, ZNF268, MOCS3, MARK1, GOLGA8N, KLF8, MT-ND4, FAAP24, WDR81, CDK1, H2BC5, NT5C1B-RDH14, PMP22, TSPAN4, FGF1, IL17RC, PIP4P1, PTTG1, FBLN2, SMIM29, ZNF224, LMNTD2, NR1D1, HSD17B10, ZNF155, EHF, SLC35B4, PARS2, TBCEL, TMEM67, ITGA5, SH2D5, RABL2A, ADAM21, CTSK, CFL1, TNK1, TMT1A, ZNF440, ING4, RILPL1, PLIN1, CYP4F12, SLC4A8, NBPF12, CRISPLD2, TBC1D3, DENND2C, ODC1, OBSCN, NLGN3, BTN3A2, COL9A2, IL1RN, ZNF319, ATOSA, PRAM1, CEP19, FN3K, ZGRF1, FLT3LG, SRPK3, ZNF354B, ZSCAN30, IL7R, CNGA1, CD72, PPP1R3F, CNTNAP1, NPIPB9, DUSP11, SETD1B, H3-3B, FCGBP, RAC2, MBTD1, CHST7, RBAK-RBAKDN, SUOX, MEX3A, ZBTB43, HJURP, KRT17, CRAT, DAB1, HEY1, ZNF689, PLAAT4, FAM86B2, CEP162, ZNF792, MBLAC2, HMGB2, RPL22L1, DCLRE1A, H2AC7, ARRDC4, PADI1, NFKBIA, VIM, DZANK1, TMEM132A, ZNF510, TSSK6, TMPRSS4, CCN2, CTAGE9, ANKRD34A, GOLGA8H, C12orf43, TRIM36, TRIM45, NLRP6, ARRB2, MEPCE, NPIPB6, SLC52A1, ONECUT1, TRIM74, MMP25, NPDC1, LRRC56, CACHD1, ITGA2B, DNAJC4, CYP4F3, KCNJ14, TBX6, SLC9A8, ZBTB45, CBARP, OXLD1, POFUT4, EFS, ALDH3B1, TMEM184A, NSD1, DNAJC22, PALM3, CAVIN3, KDM7A, CENPW, IKZF2, AP4S1, RNASEL, RBPMS, TINCR, ISG20, LPCAT3, EPB41L4A, ZNF669, IER2, HMGA1, PIK3R3, TMC2, EDEM3, FGFR2, SOCS3, LRRC8C, TWF2, TAF9, ASGR1, MTNAP1, ZNF41, ATG2A, SARM1, ZNF776, PSMC6, SPEG, SKIDA1, IBA57, ZMYM1, INSIG1, BNIP3, P4HTM, PTGS2, DLK2, AOX1, DIAPH3, ANXA2, CACNB2, DGCR8, GLRX, INAFM2, ZNF580, DNLZ, LHX1, EMC10, TRANK1, RNF146, CALM1, HSPH1, ARID3C, FADD, SULF1, HSPA1B, LRIF1, BFSP1, LTB, ST3GAL2, LRG1, NT5M, FGD3, IFI27, ZNF114, S100A9, PIANP, ZNF189, RNF112, CA14, TNFRSF6B, CUL5, PROB1, SH3KBP1, ZNF446, ZNF25, S100A11, TMEM38B, ARFRP1, CYP1B1, SOCS1, AHR, LAG3, LRSAM1, EEIG1, BLNK, NKAPD1, SLC47A2, MAPK8IP2, TEX14, AVEN, CCR10, GAPDH, HILPDA, STOX2, GBP5, CCSAP, CYP2E1, EVI2A, RASA4, ANXA8, CA11, OR2I1, BNIP3L, QRICH1, IFI44L, ELL2, CACNB3, FIGN, EXD3, TMEM127, EPOR, SERPINB10, TFCP2L1, STAB2, DUOX2, LAMC2, MARCKSL1, GPAT2, ZIC2, SEC61G, CLASP1, ZNF555, CCDC110, ZNF2, RBM43, RBBP6, POLH, KIRREL1, C2CD2L, IRF6, MAT2A, TRIM32, CHFR, DHRS1, PDE4A, METTL17, ADGRF3, ZSCAN31, ZNF543, CLYBL, GFUS, NPM3, LRRC4B, RNF135, RXRA, ANKRD12, LZTS1, MNMIP1, SPMIP8, PBXIP1, BPTF, PSMB10, ARHGEF17, ZNF551, ZNF3, COG2, ZNF564, LPAR5, CSGALNACT1, IGFN1, MTRFR, KRT6B, TRUB2, KBTBD8, IREB2, AGER, HIGD1A, HNRNPM, OTUD7A, SSC5D, ZNF45, SERPINF2, CES2, ZNF747, YPEL3, ZNF75D, KMT5C, SLFN12, MT-ND3, SYNE4, ZFPM1, IFIT2, ERCC4, CTRL, ARMC7, E2F7, ADM, TNXB, INSIG2, FSD2, REM2, ZNF337, DNAJB4, ACAP1, GAL3ST4, GBP1, GOLGA8R, NAIP, S100A14, HSD17B1, UFSP2, HSP90AB1, RPL18, CCL5, CCDC97, ZNF513, FOS, PFKFB4, TUBA1A, MYD88, ARID3A, PKM, DCT, CTSO, ARF6, DCUN1D3, HMGB1, RNF170, LSR, ZNF460, ADNP, CLU, KAZALD1, GLDN, OPLAH, BUB1, RRM2, FAM78A, ZNF778, CAT, ACBD4, TAF5, TSC22D2, ZSCAN26, ZFP64, ZNF488, C1orf210, NLRP3, SYNPO2, EPM2A, ZNF302, CRELD1, TBC1D3D, DTX3L, POU6F1, NPIPB11, TNFRSF14, ASF1A, ZNF354A, ERBB3, NAV3, CLDN12, CHST6, ZNF324, MZF1, NLRX1, ADAD2, PEX6, MAPKBP1, CFAP126, MTRES1, SYCP2, FBXO48, STX1A, LGI4, DDX60L, RDH14, MR1, ARHGAP22, PPP1R10, TUFT1, MINDY1, NKX1-2, TAF6L, BTN3A1, LAMB3, PYROXD2, GARIN4, CCDC148, PLEKHH3, ZNF75A, CAPS, TMOD4, IRGQ, GRHL3, C1RL, NUDT4B, CENPB, TMEM225B, ZNF740, PSD4, ZNF417, PITPNC1

Column: 12967_2025_7025_MOESM3_ESM.xlsx-List_Elements_In_Set-A2
Genes (1488): DCT, PTMA, FRS3, FBLN2, ZBTB22, KCNJ14, FAAP24, WNT2B, C1orf167, PRKN, TUG1, SLC25A37, REC8, ISG20, UBC, EEIG1, TRIM45, PCDH1, ADGRA2, SECTM1, BATF3, METRNL, ZGRF1, HNRNPA1L3, EYA4, TCEA2, CHST7, BTN3A2, THAP11, C2CD4C, KRT7, FOXD1, ERCC6L2, ZNF41, TTC39A, FOXO3, IL6, PGF, MTRFR, SMAD1, SLC43A2, NUDT6, GGT6, DOK1, ZNF256, NR1H3, ZNF324B, ST6GALNAC2, TEC, ZNF425, SMCO4, EGR2, SLC23A3, B3GNT9, ZBED8, MCTP1, ZNF189, TASOR, CLN6, MTHFSD, SLC66A1, OR2I1, SLC16A13, H2BC11, SLC25A42, H2BC9, CYB561A3, OXCT2, SPSB1, ZNF408, FGD1, STAG3, ARHGEF25, IGFL1, RPGRIP1, CHRNB1, LAG3, GADD45B, RARA, TICAM2, TLCD2, AGER, ARRDC4, COL16A1, KIF24, ZNF180, CTC1, AKAP3, ABHD3, MAGIX, RYR1, KRT13, MZF1, RAB6B, MXRA8, KCTD20, ZNF653, MROH7, FLT3LG, ZNF599, ZSCAN31, RASA4B, NPY4R2, MYH15, PPP1R15A, OVGP1, CHRFAM7A, PPP4R4, MMP13, TMEM14A, H1-0, CDRT4, ZNF221, INTS6L, KCNB2, MINDY1, GOLGA6B, AKR1C1, ZNF557, TBC1D3H, ZKSCAN2, ZNF92, AGBL2, ZNF487, CDK2AP1, MYO15A, LY6G5B, CFI, MT-CYB, ID2, POU2F3, PAQR5, KBTBD7, IL17D, SPDYE16, ZNF543, ZNF398, AGAP5, ZFP64, NEK8, CDH23, LIPT1, ZNF658, CSGALNACT1, TSPAN1, ZNF862, BNIPL, TMEM203, POU6F1, KRTAP2-3, ZNF182, NPIPB6, NR4A3, SLC25A39, FANCF, NUTM2D, CEP19, S100A9, LIPE, SLC15A2, KLHL25, SYDE1, GLYCTK, ZNF497, TSEN15, EXD3, RND1, ZNF581, ZNF200, LYRM9, HOXA7, MR1, NR1D1, JAKMIP3, PER3, STAB2, MST1, SETD1B, CABLES1, TPPP, ZNF577, LASP1NB, RFPL4A, GRIP1, TIGD5, TLDC2, EDARADD, COL27A1, MXD1, ABI3BP, CCNI2, BEST1, INSIG2, NKD1, NREP, PLEKHH3, ZNG1F, PARD6G, C19orf12, DRC12, SSC5D, RAB36, CA14, ZNF837, CACNB3, CNTNAP1, FBXO4, CYREN, DHFR2, LRFN3, BHLHE41, OGFOD2, ISM1, ANKRD1, CYP1B1, C1orf210, KLK10, RRM2, NTN5, H2BC21, AKR1C2, HELQ, BBS12, SDR39U1, CNGB1, PCOLCE, NFATC2, KAT6B, RNF19B, CCDC80, H2AC8, ERICH6B, GRID2IP, TREH, NAV3, SPRR2D, ZNF555, NBPF12, WNT9A, GBP5, NRG2, SPEG, ZNF839, ELAC1, PRDM15, TGFB3, ZBTB42, MARCKSL1, NKAPD1, CDKN1A, GOLGA6A, GAPDHS, PSD, CPLX3, SELENOW, ENG, GCNA, RAB39A, HES2, TNS2, RTL6, MT-ATP6, SYT12, HAPLN2, SLC46A1, ID3, TMOD4, ALDH1L1, ADGRF3, BBOF1, IKZF2, TBC1D3D, LRRC56, CCDC110, ZNF225, PMP22, KDM8, TBKBP1, TNNT2, ZNF778, WDR88, RAB7B, SBSN, KLHL28, PTGES3L, DAPP1, ARL4D, TNS4, ZNF45, RABL2A, RDH16, ZFP90, RHEBL1, POU2F2, REEP2, PLEKHA4, TTC32, SH3TC1, NT5M, CARD8, NMU, SPMIP4, DDX60L, KRT81, ZCCHC14, SPRY4, PIM1, GOLGA8H, PGM2L1, CHAC1, ZNF446, TMEM91, MAML2, HOGA1, DRC10, RGS6, CFAP126, YAF2, BANK1, ZNF623, TMEM225B, CFAP263, BRF2, KCNA7, FANK1, ZSWIM3, ATP7B, KIF17, METTL17, ZKSCAN3, APOBR, ORAI2, TRPV3, IER5, ZSCAN20, COL9A2, APPBP2, SPOCD1, BBOX1, ZNF780A, NAIP, SOWAHB, ATP2A1, MMAA, ZNF784, MAGEE1, RAET1E, LYST, DHRS12, TSKU, EID2B, NOSTRIN, MTNAP1, KLHDC8B, SYCE3, CCDC92, FBXL19, CLDN9, TM7SF2, TP53TG5, EFEMP2, NKX1-2, HESX1, CCDC148, ZNF488, NUDT16, ZNF155, ZNF761, RAET1L, MMP24OS, ARHGAP30, OPLAH, SACK1A, WNT5B, ZNF264, PRSS8, GARIN4, ALG12, MYRF, ZNF365, FXYD1, KLRK1, PCLO, IL17RC, RYBP, FAXC, LTC4S, ZNF107, SHROOM2, WNT10A, TNFSF10, CDH8, UNC119, CELSR3, ODF2L, ZNF514, IL7R, LMNTD2, CDKL3, MAP3K8, CPLANE2, RBP5, FCGBP, DCDC2B, KIAA1755, RNF112, TNNC2, PRKAG3, ADM, ZNF594, MASP2, ABCB6, CARNS1, SERPINF1, SMOX, VSIR, HTR7, MYEOV, NLGN2, AQP3, APOBEC3A, AGAP4, ANKRD10, CDHR2, FAM187A, RPH3AL, RASA3, SLC13A4, ST3GAL5, SPTBN4, ARRB1, TMEM255B, BBS10, SULF1, MYH16, CD72, EMP2, TM2D1, AZU1, GEM, ZC3H11B, INTS13, VASH1, FUT3, SH2D3C, KRT17, ZNF792, TMEM127, PFKFB4, RBFOX3, TMEM253, BST2, IL11, CDK19, GOLGA8R, IZUMO4, EPOR, IFT70A, NEURL3, METTL23, INPP5E, P2RX6, DUSP16, AQP1, VAV3, NRBP2, CYP2D7, ZC3H10, UCP3, SYCP2L, TNFRSF6B, DUOX2, WBP1L, ZNF689, SCNN1D, IL31RA, MMP10, WNT4, ZNF773, LRRC27, POFUT4, E2F8, PIP5KL1, PIANP, EMP1, FBXO10, CTSK, TMEM178B, PROB1, C10orf105, PGBD4, ARMC5, CHST6, DENND2C, C1QL1, HYLS1, ETAA1, GOLGA8T, H3-3B, SOX2, EPM2A, PRAM1, GJD3, VIL1, TBC1D3L, FSD2, KRT8, TMEM156, PRX, TUBA4B, HAGHL, NFATC4, ZNF70, UBA7, CDK15, PLAAT4, PLXNB3, ITGB1BP2, CRIP1, SERPINE2, ZNF546, IREB2, APOL1, TTC28, ZNF268, ZNF2, FBF1, ZNF75D, C4A, SPACA6, ZBTB12, ERBB3, CLYBL, PSKH1, TAS2R4, BLNK, MICB, NME9, TRMT10B, UBAP1L, CPA4, METTL9, AMT, H2AC6, LRP12, C11orf71, C21orf91, PRDM8, WDR31, PIDD1, SPARCL1, EXO5, GAREM1, EMX1, UTS2B, TFAP2E, ASGR1, BRD2, STOX2, C14orf93, TCEANC, APC2, TTLL1, POLI, KRT16, AKR1C3, KIAA0040, PAQR8, EFNA1, RGL4, LYPD5, MAOA, GBP1, SYCE2, DNAH1, MT-ND3, CYP39A1, SULT2B1, RP1L1, H3C15, OBSCN, ZNF226, MATN1, HMSD, SLC6A7, MGAT5B, CST6, THBS3, ZNF324, SERPINB10, RNF207, CALHM2, PLIN4, VAMP1, INKA1, MX1, JDP2, POMT1, NFKBIA, TTLL3, ZNF132, ANKRA2, KCNC4, TMC2, PLAG1, CCL5, ZNF510, SLC47A2, PLEKHG2, RIOX1, H3C8, N4BP2L1, ACRBP, TMEM255A, CCDC71, PPARD, SERTAD1, CHPF2, C2orf81, SYT15, CYP2F1, CHFR, MMP1, PRRT2, CYTH4, AOX1, WNK4, NRG4, EPB41L4A, SCART1, C4B, PEX11A, ONECUT1, ANKRD34A, HMGXB4, ARID3C, LOXL3, TMEM184A, TRIM22, SEMA3E, GAL3ST4, CTAGE8, ZNF551, IGF2BP3, ERN1, NRP2, SKIDA1, ALAS2, SYNM, CCSAP, OCEL1, KLLN, GABRE, PPP1R14C, ASPNAT, ZNF827, C1QL4, SCN9A, GNAL, GRHL3, ZNF506, SLC35B4, ZNF385C, SPRR2A, PNPLA7, DGKG, CCER2, IL33R, LRG1, SPIRE2, TUBA1A, FAT4, MAPK8IP2, SCARF2, OAZ1, ERP27, ZBTB3, ENO4, GPR55, WDR5B, DET1, NANOS1, CTRL, P2RY6, CACNA1A, MFGE8, H3C6, CCDC183, ZNF25, H3C10, HEXD, TBC1D28, HEATR4, PSPN, IGFBP3, RWDD2A, ATOSA, HAPLN3, NPAS1, ZNF48, APOL3, DYDC2, TGM1, PMS2, ERRFI1, KDM7A, ZNF772, RPA4, ING4, B3GALT4, SEC11C, GOLGA8O, ITGBL1, GPR132, FBXW12, KCTD13, PSORS1C2, ZFAND2A, EGR1, AMPD3, RHBDL1, CDK3, CCNE1, C17orf107, LRRC4B, MFSD2A, GPATCH3, FAM78A, RASGRF1, USP27X, ZNF417, TLR3, ZNF30, HOXA6, ACSM3, CCDC78, SOCS3, SBK3, CFAP69, ASB13, SAYSD1, LRRC45, IFITM2, PIK3R3, RASSF6, ZBTB1, BTG1, ZNF383, PER1, POLH, CAPS, ZNF791, ZNF605, ODAD4, PRR3, SLC35E4, TSSK6, APOL6, PRODH, KCNH3, ADAMTS1, OSBP2, GADD45G, SLC22A5, SIX5, RASL10B, GRAMD1C, H2BC15, NR1I3, MCIDAS, DNER, OTUD7A, EID2, IGFN1, CNGA1, ZNF337, IER2, C22orf23, ADORA2B, CACHD1, INAFM2, STXBP5, TRIM39, TYW2, SESN3, LMF1, CXCL3, NATD1, ZNF621, MAP1A, ENTPD8, RTKN2, LST1, EVI2A, TMPRSS13, FHDC1, NT5C1B-RDH14, IFITM10, AZGP1, DAB1, TMEM242, OTUB2, NAIF1, CACNB2, ZBED2, RBM24, DUSP6, TBX6, GFUS, ZKSCAN5, UBE2S, SMIM1, S1PR5, NAGS, IL11RA, ZNF302, PIP4P1, BFSP1, LCN2, SERPINB7, KLHL31, ZBTB6, TRIM66, GLTPD2, ZNF669, RASA4, ZNF20, GOLGA8J, GALNT18, ARL6IP6, PANK1, ABRAXAS2, MEX3A, SERPINA1, TMEM151B, ZNG1E, SFXN2, PLK3, PAQR6, ZNF223, ZNF273, PALM2AKAP2, LDHD, FLRT2, ZACN, IFI27, BOLA3, TMEM80, CTSO, TMIE, IL24, STX19, PTPRR, ARHGEF9, ADAT3, PADI1, TMPRSS6, HJURP, TSC22D3, TNFRSF10C, H2BC5, TGFA, C1QTNF6, HSPA12B, PHYHIP, FBXO48, FAM25A, SLC26A1, ASIC4, SNX32, SERPINF2, APLN, BCL2A1, GLI1, RAPGEFL1, ZNF416, CSF2, CYP4F12, PPP2R2D, NPIPB9, SRPK3, ZBTB43, PAGE2B, SLC29A3, KRCC1, ZNF17, INKA2, STRC, H2AC7, LTB, USP12, CCNG2, MED18, HSD17B1, KYNU, HIGD1A, SWSAP1, ZNF585B, TLR5, KIRREL1, PIGM, PLXDC1, PRSS27, ARMC7, STX1B, GRIN2C, C1RL, MRAS, NFIL3, FGFBP1, KANSL1L, INHA, GEMIN8, ALDH3B2, MTRES1, SEMA4G, CENPW, IL1R2, FIZ1, FGD2, HOXA2, CCDC121, GPSM1, EVA1B, STKLD1, ANKRD24, MBTD1, H1-2, ZNF16, MTERF2, FAM20C, RBPMS, C2, LOXL4, CTAGE9, LRRC46, PITPNC1, OVOL1, KLF15, CCDC87, TMEM177, TRPV6, ZSWIM9, PYROXD2, ABCA1, ALPK3, ZNF197, HDIP1, NKG7, SPMIP8, CRYGS, E2F7, ETV5, FSIP2, GADD45A, MYBL2, CDPF1, CLIC3, PRKCG, KLF8, SULT1A2, PDPK1, TAGLN, DORIP1, MAST3, ZXDA, TMEFF1, IGSF6, BCL11B, IL33, ABCA3, CEMIP, CIP2A, C2orf68, SYNPO2, CCN2, SNCAIP, ADAMTS13, KAZALD1, SAMD10, DAGLA, NEK2, CIMAP1B, AEN, MMP25, CTAGE4, KHDRBS3, SLC16A2, CCDC71L, ZNF441, BCL2, ACBD4, NOTCH3, BLOC1S4, MT-CO1, SLC4A3, ETNK2, MED9, ZFPM1, CCNJL, TBC1D3G, EIF3C, ODC1, AMER1, ENPEP, TWIST1, GDF15, RAB26, MIB2, TBCEL, ZNF764, PEMT, TSPAN10, PUS10, PLIN1, SLC35E2B, ACAP1, AANAT, ENDOV, CDC34, TMEM59L, ODAD1, ZNF765, DUOX1, FIGN, ANKAR, CBARP, TNNC1, MREG, STX1A, GOLGA8N, GPM6B, THAP7, ELL2, PXDC1, SOX9, MNMIP1, VPS9D1, TMEM158, AVPI1, TMEM187, TCAP, CLDN15, C1R, CREB3L4, TUBB2B, CCL20, IFI44L, TMEM150C, MUC20, ZBED3, H1-10, TNS1, NUDT4B, ZNF584, PSD4, ZNF444, ZNF175, TMEM86B, TPPP3, RUNDC1, SLC4A8, LHX1, VWA5B2, SLC22A23, APOBEC3G, TSPAN33, TMEM138, VSIG10L, ZNF628, NR4A1, TMEM154, ORAI3, PEX12, LGI4, CCDC102A, ZNF517, PROSER3, EVI2B, ABTB2, NABP1, RBBP8NL, SIRT4, JRKL, THAP5, FAM86B2, MNS1, BMP8B, RUFY4, HOXA11, MT-ND4L, EVPLL, ZNF490, NLRP6, JPT1, ETV4, BIRC3, HMGA1, LPAR5, FNDC5, DUSP7, KCNIP3, F2R, HIVEP1, BNIP3, PIF1, HLA-DOB, FST, CSKMT, SLC16A5, ZSCAN32, ANKLE1, C12orf43, HYAL1, MEGF6, SLC52A1, KLRC4-KLRK1, FRAT1, SLC35C1, CBLN3, SNED1, ZFAT, CCN5, DHDH, SHBG, SLC2A14, CCDC191, KCNB1, UNC50, MXRA5, N4BP3, CEL, EFS, APOE, H2AC18, JPH2, KRABD2, AZIN2, POU5F1, CFAP144, SUOX, ADGRA3, GARIN5A, ZNF613, CTAGE15, CEP162, HES7, HBEGF, CACNA2D2, ARHGEF17, ZNF564, DNAJC22, LURAP1L, DLK2, CAMKK1, DUSP10, RBM43, SPHK1, IL23A, BTBD8, ARID3A, CGB7, IL1RN, ZNF747, PITX3, JAG2, HSPE1-MOB4, INPP5D, SAA2-SAA4, TIGD3, PDPN, CATSPER1, CFAP157, MIIP, SOWAHD, TINCR, SMCR8, FBXO36, H4C16, LIAT1, AK7, TRPV1, MYOM1, TENT5B, ZNF79, PALMD, BGLAP, ZIC5, IGIP, LMTK3, TBC1D3, BUD23, COL11A2, BTN3A3, ZNF138, GSTA4, IL3RA, KICS2, MLH3, MUC4, ZSCAN26, ZNF485, LEMD1, CAVIN3, SLPI, UFD1, ABCC2, BNIP3L, TNNI3, RSPO4, FOS, NTF4, HSPA1B, HOXC4, LZTS1, NMRK1, ASPDH, SLC28A3, SYCP2, PPARA, MICAL2, DISP1, CCR10, IQANK1, ARHGAP22, CCDC146, DIP2C, ZNF354A, PPP1R3F, GDPD5, HEY1, TIRAP, MSANTD3-TMEFF1, ANKEF1, BICRAL, CFAP96, HASPIN, FEM1A, PBX1, NLRP3, MSS51, STAC3, ZNF254, ZNF513, SPOCK1, L3HYPDH, VIPR1, RBAK, C1orf116, TNNT3, CCDC57, COMMD7, ZNF234, WARS1, ZFP69, IL15, SLC2A4, GUCA1B, PGAM2, DENND6B, ZNF19, NECAB3, ZDHHC11B, GPR135, GIPR, NUPR1, ZSCAN30, ABLIM2, RGMA, C10orf88, ANKRD37, POMP, HS6ST1, GTF2IRD2B, GP1BA, TNFSF9, TNFSF15, DCLRE1A, MEIS2, IFT140, TEX14, CSPG4, FARP1, SLC6A16, C17orf100, ZFHX2, VN1R1, TBC1D10C, CYB5D2, PRCD, JMJD4, MUCL3, PCED1B, NUGGC, LAT2, TPRA1, NLGN3, ABHD15, ZNF181, CTNS, SCG2, AGMAT, FGD3, STK31, LMBRD2, TLX2, COX6B2, ITGA2B, TRIM74, KMT5C, KLF5, IFITM1, ZNF440, ST3GAL2, GTF2IRD2, GOLGA8Q, ZNF224, ADAMTS20, IGFL4, PKN3, ACTA2, PALM3, DMPK, CHPT1, RAG1, DLX4, TPGS1, CRISPLD2, GAS2, ZNF75A, HOMEZ, GPRC5D, ZNF776, EID3, NPDC1, FAN1, PSCA, CYP2E1, SACK1E, EML6, SLC35B3, TUBA1B, ADAD2, CRAT, RABGGTB, SARM1, ACTL10, PLIN5, JSRP1, DNAAF9, RNASE7, RNF135, C21orf58, CACNG4, ABCD1, SYNE3, WSB1, COL5A3, C20orf203, ZNF619, MALL, TNXB, ZFTA, DNAAF10, MAPK15, FILIP1, SEC61G, ZNF554, ZSCAN12, STOML1, MUC6, TNNI2, SPIN4, STON1, DZANK1, H2BC18, TMSB10, BIK, DYNLT2, SKOR1, PLAC8, SMIM29, RNF146, JAK3, MAGEF1, EMP3, TIGD2, HOXA9, CXCL8, ZBTB32, NOXA1, STK17B, ARHGAP39, PEX11G, CYP4F3, CARF, ZNF493, LNP1, DUSP5, ADAM21, HEXIM2, FAM86B1, ZNF354B, SYNE4, KBTBD8, SLFN12, ZSCAN25, REM2, APOC1, PCSK4, SLC52A3, DKK1, DUOXA1, RBAK-RBAKDN, MYO15B, MTHFR, RASSF9, CSF1R, KLHDC7A, ACP3, ETFBKMT, HOXA3, TMPRSS4, H3C14, TNFRSF14, ZNF846, HS3ST1, ID1, ZIC2, FOXE1, CA11, RNF39, FBN1, ETV7, RASSF5, GLDN, BCDIN3D, BMF, PIPOX, GPR161, YPEL3, LRRC7, H2AC19, INSIG1, ADAM11, FSD1L, CLDN12, DNAJC4, MACIR, PAQR7, INHBA, ZNF563, ADAM8, PIGY, DENND2A, DNLZ, DCAF10, TMEM250, MEGF8, C3orf52, HOXA4, NPIPB11, PLEKHF1, DNAJC28, RTL10, ZNF114, HECTD2, SLC24A1, C20orf144, NOXO1, CDKN2D, MMP3, NINL, ZBED5, GPAT2, BEAN1, CCDC136, CCDC28B, ZNF561, PDE4A, KCNJ5, SOCS1, YY2, EHF, GLRX, ZSCAN22, MCTS2, ZNF233
